Paper: PMC13630212
Source: Rummagene, which extracts columns of genes from supplementary tables. Genes are given as human symbols even where the study used another organism, and not in the table's order.

Column: pone.0359086.s001.docx-0-Gene_name
Genes (9): CHGA, GAPDH, IL10, IL4, LGR5, LYZ, OLFM4, SOX9, VIL1
